Gene lists read by software from the paper's tables and supplementary files (Rummagene). Names were converted to human gene symbols, whatever the organism studied; row order is not kept.

Genes (14): GHR, PDGFRB, PDGFRA, CHL1, OSMR, TNC, GFRA1, IGF2, OLFML3, AMOTL2, C1S, FMO3, C7, ECM2
Column: Table_1.xlsx-Goat_BTM_HNGC-M166
Caption: The homologies, novel annotations, and the final lists of BTM genes are provided in **Supplementary Materials**  Click here for additional data file

Genes (12): EHMT2, PSMD3, MAD1L1, RBM38, DNM2, STRADB, GSPT1, FLNA, TSC2, SESN3, AKT1, TGFB1
Column: Table_1.xlsx-Goat_BTM_HNGC-M167
Caption: The homologies, novel annotations, and the final lists of BTM genes are provided in **Supplementary Materials**  Click here for additional data file

Genes (17): DAB2, CA2, CTSL, EMILIN2, CAPG, TACSTD2, ADAM9, CLEC5A, GPAT3, RRAGD, FAM20C, CTSB, JAG1, IL1R1, FCER1A, B3GNT5, PGD
Column: Table_1.xlsx-Goat_BTM_HNGC-M168
Caption: The homologies, novel annotations, and the final lists of BTM genes are provided in **Supplementary Materials**  Click here for additional data file

Genes (15): PCNA, ACTR6, ACTL6A, TMPO, CETN3, NUP37, XPO1, ARMC1, CASP8AP2, NIF3L1, PMS1, NOC3L, ORC4, SMC1A, ORC3
Column: Table_1.xlsx-Goat_BTM_HNGC-M169
Caption: The homologies, novel annotations, and the final lists of BTM genes are provided in **Supplementary Materials**  Click here for additional data file

Genes (13): HOXA7, HOXB9, HOXB4, ITGA7, ZNF503, HOXA5, NKX2-3, MEIS1, CPNE8, HOXA3, HOXB2, HOXB6, HOXA4
Column: Table_1.xlsx-Goat_BTM_HNGC-M17_0
Caption: The homologies, novel annotations, and the final lists of BTM genes are provided in **Supplementary Materials**  Click here for additional data file

Genes (11): TTR, HOXB7, HOXA4, HOXA3, HOXB6, HOXA5, PRDM16, PDGFD, HOXB3, HOXB5, HOXA11
Column: Table_1.xlsx-Goat_BTM_HNGC-M17_1
Caption: The homologies, novel annotations, and the final lists of BTM genes are provided in **Supplementary Materials**  Click here for additional data file

Genes (12): HOXA11, HOXA4, MEIS1, HOXA5, HOXB7, HOXB4, HOXA10, HOXB3, HOXB6, HOXA7, HOXA9, MEIS2
Column: Table_1.xlsx-Goat_BTM_HNGC-M17_2
Caption: The homologies, novel annotations, and the final lists of BTM genes are provided in **Supplementary Materials**  Click here for additional data file

Genes (10): HOXB2, HOXB9, HOXA5, HOXB7, HOXA9, HOXB5, HOXB4, HOXA11, HOXB6, HOXA4
Column: Table_1.xlsx-Goat_BTM_HNGC-M17_3
Caption: The homologies, novel annotations, and the final lists of BTM genes are provided in **Supplementary Materials**  Click here for additional data file

Genes (11): IL33, MPDZ, CHL1, ADGRL2, GHR, GNG12, ADGRL4, ECM2, VGLL3, ADGRF5, EFEMP1
Column: Table_1.xlsx-Goat_BTM_HNGC-M170
Caption: The homologies, novel annotations, and the final lists of BTM genes are provided in **Supplementary Materials**  Click here for additional data file

Genes (10): E2F2, CPOX, PLEK2, ALAD, TMOD1, GATA1, HEMGN, FECH, ALAS2, AHSP
Column: Table_1.xlsx-Goat_BTM_HNGC-M171
Caption: The homologies, novel annotations, and the final lists of BTM genes are provided in **Supplementary Materials**  Click here for additional data file

Genes (8): NRIP3, GJB2, PLAU, EDN1, FOSB, PHLDA2, EGR3, NR4A3
Column: Table_1.xlsx-Goat_BTM_HNGC-M172
Caption: The homologies, novel annotations, and the final lists of BTM genes are provided in **Supplementary Materials**  Click here for additional data file

Genes (14): KLF1, CD300A, DMD, MYH10, NCKAP1L, FHL2, FEV, TRIM10, HMBS, LYL1, GATA1, NTF3, EPB42, GFRA3
Column: Table_1.xlsx-Goat_BTM_HNGC-M173
Caption: The homologies, novel annotations, and the final lists of BTM genes are provided in **Supplementary Materials**  Click here for additional data file

Genes (20): EED, MORF4L2, TNFAIP8, ANP32E, TMX1, CUL5, AP5M1, RNF138, ZBTB11, SACM1L, SRP9, TSN, PANK3, MDFIC, ZBED5, BMI1, RNF6, SEC63, SEPTIN7, MATR3
Column: Table_1.xlsx-Goat_BTM_HNGC-M174
Caption: The homologies, novel annotations, and the final lists of BTM genes are provided in **Supplementary Materials**  Click here for additional data file

Genes (11): CDX2, IRX3, CTHRC1, AXIN2, SFRP2, SATB2, MMP1, GREM1, IHH, ASCL2, GAS1
Column: Table_1.xlsx-Goat_BTM_HNGC-M175
Caption: The homologies, novel annotations, and the final lists of BTM genes are provided in **Supplementary Materials**  Click here for additional data file

Genes (9): C7, CXCL12, IGFBP3, ALDH1A3, FRZB, SNAI2, AQP1, GJA1, IGF1
Column: Table_1.xlsx-Goat_BTM_HNGC-M176
Caption: The homologies, novel annotations, and the final lists of BTM genes are provided in **Supplementary Materials**  Click here for additional data file

Genes (28): ATP10D, GIMAP6, NRIP3, CTR9, VKORC1L1, PPARGC1B, GLCE, BBS10, CCR2, HIC1, CX3CR1, ZKSCAN7, ZMYM1, TNFRSF12A, GIMAP1, ZNF234, SLX4IP, GIMAP8, IL1RAP, RNF170, STX1A, COXFA4L3, NR4A3, ZNF623, ZFP3, ATG4C, PPP1R16B, PET117
Column: Table_1.xlsx-Goat_BTM_HNGC-M177_0
Caption: The homologies, novel annotations, and the final lists of BTM genes are provided in **Supplementary Materials**  Click here for additional data file

Genes (10): FOSL1, CX3CR1, VKORC1L1, SLC60A2, ZNF623, CCR2, ZFP3, TMOD2, SLX4IP, NR4A3
Column: Table_1.xlsx-Goat_BTM_HNGC-M177_1
Caption: The homologies, novel annotations, and the final lists of BTM genes are provided in **Supplementary Materials**  Click here for additional data file

Genes (9): BEX5, AKAP12, PNOC, BLNK, PRKCE, ARHGEF12, GEM, SOCS2, KIT
Column: Table_1.xlsx-Goat_BTM_HNGC-M178
Caption: The homologies, novel annotations, and the final lists of BTM genes are provided in **Supplementary Materials**  Click here for additional data file

Genes (10): PURA, BMI1, PMS1, RANBP6, NUP54, TRMT11, SHLD2, TNFAIP8, CASP8AP2, USP1
Column: Table_1.xlsx-Goat_BTM_HNGC-M179
Caption: The homologies, novel annotations, and the final lists of BTM genes are provided in **Supplementary Materials**  Click here for additional data file

Genes (11): ABLIM1, ETS1, SH2D1A, BCL2, SIRPB1, SPOCK2, FASLG, PRKCQ, PRKCH, ITM2A, ITK
Column: Table_1.xlsx-Goat_BTM_HNGC-M18
Caption: The homologies, novel annotations, and the final lists of BTM genes are provided in **Supplementary Materials**  Click here for additional data file

Genes (11): IREB2, TCF12, ACSL4, SYNJ1, ATF2, NPTN, CHUK, SIRT1, OSTM1, HIF1A, ROCK1
Column: Table_1.xlsx-Goat_BTM_HNGC-M180
Caption: The homologies, novel annotations, and the final lists of BTM genes are provided in **Supplementary Materials**  Click here for additional data file

Genes (8): GART, ATIC, RRM1, PAICS, PFAS, CAD, RRM2, GMPS
Column: Table_1.xlsx-Goat_BTM_HNGC-M181
Caption: The homologies, novel annotations, and the final lists of BTM genes are provided in **Supplementary Materials**  Click here for additional data file

Genes (14): SPDL1, STIL, DONSON, LRR1, RRM1, TAF5, ACAT1, EFCAB14, STMN1, SUV39H1, BLM, TFDP1, TMEM237, YWHAH
Column: Table_1.xlsx-Goat_BTM_HNGC-M182
Caption: The homologies, novel annotations, and the final lists of BTM genes are provided in **Supplementary Materials**  Click here for additional data file

Genes (10): TRIM29, LAD1, GALNT3, TMEM45B, CDX1, EHF, KLF5, GMDS, VASP, PKP3
Column: Table_1.xlsx-Goat_BTM_HNGC-M183
Caption: The homologies, novel annotations, and the final lists of BTM genes are provided in **Supplementary Materials**  Click here for additional data file

Genes (18): BMP4, APLP1, ACVR1C, ARHGEF4, CDKN2B, MYOCD, FOXL1, DLG4, TRPM4, WNT11, COL16A1, GP1BB, MAP2K7, ADGRD2, CSF3, RGMA, MAP3K10, TRAT1
Column: Table_1.xlsx-Goat_BTM_HNGC-M184_0
Caption: The homologies, novel annotations, and the final lists of BTM genes are provided in **Supplementary Materials**  Click here for additional data file

Genes (11): FOXL1, CDKN2B, MAP3K10, ADAMTSL2, PSD, CARD10, INS, MAPK8IP2, DLG4, WNT11, TRPM4
Column: Table_1.xlsx-Goat_BTM_HNGC-M184_1
Caption: The homologies, novel annotations, and the final lists of BTM genes are provided in **Supplementary Materials**  Click here for additional data file

Genes (13): PTPN11, SYNJ1, FNDC3A, NPTN, ATG5, PRNP, RB1, RNF6, BNIP2, TCF12, HPRT1, CTR9, HDAC2
Column: Table_1.xlsx-Goat_BTM_HNGC-M185
Caption: The homologies, novel annotations, and the final lists of BTM genes are provided in **Supplementary Materials**  Click here for additional data file

Genes (10): PSD, GP1BB, EVX1, PDLIM7, YBX1, ELAVL3, SOX15, TCF15, ARMC9, GRIN1
Column: Table_1.xlsx-Goat_BTM_HNGC-M186
Caption: The homologies, novel annotations, and the final lists of BTM genes are provided in **Supplementary Materials**  Click here for additional data file

Genes (7): SLC2A2, SLC28A1, ACMSD, SLC10A2, EHHADH, AGXT2, PRODH2
Column: Table_1.xlsx-Goat_BTM_HNGC-M187
Caption: The homologies, novel annotations, and the final lists of BTM genes are provided in **Supplementary Materials**  Click here for additional data file

Genes (9): LCN2, CARD11, OLFM4, PLCXD2, KIF21A, BPI, RNF144A, SYTL2, ATP8B4
Column: Table_1.xlsx-Goat_BTM_HNGC-M188
Caption: The homologies, novel annotations, and the final lists of BTM genes are provided in **Supplementary Materials**  Click here for additional data file

Genes (12): CHI3L2, SELENOP, HSPG2, ENG, ECM1, NPY, MMP19, GH1, CCL2, MMP28, CCL3, BMP2
Column: Table_1.xlsx-Goat_BTM_HNGC-M189
Caption: The homologies, novel annotations, and the final lists of BTM genes are provided in **Supplementary Materials**  Click here for additional data file

Genes (15): CD28, UBASH3A, LAT, GZMK, GRAP2, MAL, DPP4, HNRNPLL, ITM2A, CD3G, SIT1, GATA3, LCK, PKIA, GPR171
Column: Table_1.xlsx-Goat_BTM_HNGC-M19
Caption: The homologies, novel annotations, and the final lists of BTM genes are provided in **Supplementary Materials**  Click here for additional data file

Genes (10): USP16, PPP1CC, BMI1, IL1B, HAUS3, EREG, CCNG1, BUB3, OSM, IL1A
Column: Table_1.xlsx-Goat_BTM_HNGC-M190
Caption: The homologies, novel annotations, and the final lists of BTM genes are provided in **Supplementary Materials**  Click here for additional data file

Genes (18): SIRT1, ATP2C2, SLC19A2, HEPH, KCNK5, ATP11C, SLC26A3, SLC35A3, NUP54, KCNQ1, CUL5, MDFIC, AXIN2, SLC12A2, SPNS3, CFTR, ACSL5, ATP8A1
Column: Table_1.xlsx-Goat_BTM_HNGC-M191
Caption: The homologies, novel annotations, and the final lists of BTM genes are provided in **Supplementary Materials**  Click here for additional data file

Genes (12): G6PD, NAPA, OGDH, TLN1, NBEAL2, MAP1S, DEAF1, PRMT1, ARHGDIA, ILK, TGFB1, NR1H2
Column: Table_1.xlsx-Goat_BTM_HNGC-M192
Caption: The homologies, novel annotations, and the final lists of BTM genes are provided in **Supplementary Materials**  Click here for additional data file

Genes (11): CTTN, SLC18B1, MGLL, ANKH, GMPR, XK, SPTB, NFIA, PLEK2, PBX1, ATP1B2
Column: Table_1.xlsx-Goat_BTM_HNGC-M193
Caption: The homologies, novel annotations, and the final lists of BTM genes are provided in **Supplementary Materials**  Click here for additional data file

Genes (13): ARMC1, ADNP, ATF1, SMC1A, NOC3L, TXNDC9, XPO1, CETN3, CRNKL1, EMC2, PPP2R5C, MTO1, NUP37
Column: Table_1.xlsx-Goat_BTM_HNGC-M194
Caption: The homologies, novel annotations, and the final lists of BTM genes are provided in **Supplementary Materials**  Click here for additional data file

Genes (9): MYH11, PLN, MRGPRF, MYOCD, ACTG2, LMOD1, COL1A1, KLRK1, PGM5
Column: Table_1.xlsx-Goat_BTM_HNGC-M195
Caption: The homologies, novel annotations, and the final lists of BTM genes are provided in **Supplementary Materials**  Click here for additional data file

Genes (17): PDE5A, MFAP3L, ARHGAP6, PROS1, THBS1, ACSBG1, TPM1, MPL, ITGB5, ABLIM3, WASF3, ITGB3, ASAP2, TPM4, TGFB2, LGALSL, ITGA2B
Column: Table_1.xlsx-Goat_BTM_HNGC-M196
Caption: The homologies, novel annotations, and the final lists of BTM genes are provided in **Supplementary Materials**  Click here for additional data file

Genes (14): PLSCR4, ARHGAP29, YAP1, LDB2, ADGRL2, TANC1, NOVA1, WWTR1, NRP1, GUCY1A1, MPDZ, FLRT2, ADGRL4, NR2F2
Column: Table_1.xlsx-Goat_BTM_HNGC-M197
Caption: The homologies, novel annotations, and the final lists of BTM genes are provided in **Supplementary Materials**  Click here for additional data file

Genes (11): PDLIM7, PISD, XPO6, CPPED1, CEBPB, PHC2, LYN, TECPR2, IRAG1, TSEN34, CCNJL
Column: Table_1.xlsx-Goat_BTM_HNGC-M198
Caption: The homologies, novel annotations, and the final lists of BTM genes are provided in **Supplementary Materials**  Click here for additional data file

Genes (10): SH3BGRL2, PCSK6, PRKAR2B, GP1BB, PROS1, LY6G6D, TTC7B, SEPTIN5, VWF, GP5
Column: Table_1.xlsx-Goat_BTM_HNGC-M199
Caption: The homologies, novel annotations, and the final lists of BTM genes are provided in **Supplementary Materials**  Click here for additional data file

Genes (26): THBS1, LUM, COL1A1, PDGFRB, NID2, PDGFRA, PDGFC, MMP2, PCOLCE, FBN1, LAMA4, MXRA8, COL4A1, COL6A2, COL1A2, SPP1, COL5A2, NID1, THBS2, FSTL1, BGN, DCN, COL4A2, COL6A3, AEBP1, VCAN
Column: Table_1.xlsx-Goat_BTM_HNGC-M2_0
Caption: The homologies, novel annotations, and the final lists of BTM genes are provided in **Supplementary Materials**  Click here for additional data file

Genes (39): HTRA1, CST3, POSTN, CTSG, LRG1, COL1A1, ANGPTL2, CTSH, NID1, ACHE, MPO, CD40LG, VCAN, RETN, TNFAIP2, PLA2G7, GRN, LAMA4, COL5A2, COL6A2, TFF3, SPARC, MMP2, TNFSF13, OLFM4, AEBP1, ENTPD1, THBS2, SMPDL3A, CRISP3, LOX, ATP5MK, FBN1, FGL2, NID2, TGFBI, ARG1, COL1A2, COL4A2
Column: Table_1.xlsx-Goat_BTM_HNGC-M2_1
Caption: The homologies, novel annotations, and the final lists of BTM genes are provided in **Supplementary Materials**  Click here for additional data file

Genes (11): DCN, NID2, COL1A2, AEBP1, MMP1, FBN1, LAMA4, VCAN, EDNRA, COL5A2, ANGPTL2
Column: Table_1.xlsx-Goat_BTM_HNGC-M2_2
Caption: The homologies, novel annotations, and the final lists of BTM genes are provided in **Supplementary Materials**  Click here for additional data file

Genes (15): IL6, JUN, TPM1, MMP9, EGR1, FOSL1, ATF3, FOSB, PLAU, CXCL8, MMP1, FOS, IFNG, JUNB, CCL2
Column: Table_1.xlsx-Goat_BTM_HNGC-M20
Caption: The homologies, novel annotations, and the final lists of BTM genes are provided in **Supplementary Materials**  Click here for additional data file

Genes (16): TGM2, ANKH, ARHGEF12, NFIA, MISP, TMOD1, PDGFA, CDH1, AKAP19, ABCG2, MYH10, SLC14A1, HEPACAM2, PBX1, PAQR9, TSPAN5
Column: Table_1.xlsx-Goat_BTM_HNGC-M201
Caption: The homologies, novel annotations, and the final lists of BTM genes are provided in **Supplementary Materials**  Click here for additional data file

Genes (11): PDGFRA, PCOLCE, FBLN1, GAS1, LUM, PRRX1, SFRP4, GPR6, CALD1, GLT8D2, PCDH7
Column: Table_1.xlsx-Goat_BTM_HNGC-M202
Caption: The homologies, novel annotations, and the final lists of BTM genes are provided in **Supplementary Materials**  Click here for additional data file

Genes (13): RLIG1, AGL, ATP11C, PHTF2, MBNL2, RCN2, ZBTB41, MAP3K7, ATF2, CYFIP1, ATF1, EEA1, IKZF5
Column: Table_1.xlsx-Goat_BTM_HNGC-M203
Caption: The homologies, novel annotations, and the final lists of BTM genes are provided in **Supplementary Materials**  Click here for additional data file

Genes (12): CCT6A, CCT8, SUCLG1, CCT7, NOP56, CCT5, CCT3, FBXW2, ATIC, CCT2, CCT4, LGALSL
Column: Table_1.xlsx-Goat_BTM_HNGC-M204_0
Caption: The homologies, novel annotations, and the final lists of BTM genes are provided in **Supplementary Materials**  Click here for additional data file

Genes (8): PFDN5, CCT7, CCT5, CCT2, VBP1, CCT3, CCT4, CCT8
Column: Table_1.xlsx-Goat_BTM_HNGC-M204_1
Caption: The homologies, novel annotations, and the final lists of BTM genes are provided in **Supplementary Materials**  Click here for additional data file

Genes (10): ARFGEF2, BAG4, CHUK, BMPR2, RNF111, RAPGEF6, RPS6KB1, AKAP11, RB1, SIRT1
Column: Table_1.xlsx-Goat_BTM_HNGC-M205
Caption: The homologies, novel annotations, and the final lists of BTM genes are provided in **Supplementary Materials**  Click here for additional data file

Genes (14): MAP1B, CXCL12, YAP1, SFRP4, NRP1, SOX4, FRZB, PMP22, KITLG, ANTXR1, PDZRN3, CHL1, LOXL2, LAMC1
Column: Table_1.xlsx-Goat_BTM_HNGC-M206
Caption: The homologies, novel annotations, and the final lists of BTM genes are provided in **Supplementary Materials**  Click here for additional data file

Genes (10): SERPINF2, SLC2A2, RIMS3, SMG6, LRP2, ATP7B, NPY5R, SLC22A2, RAB26, SLC6A13
Column: Table_1.xlsx-Goat_BTM_HNGC-M207
Caption: The homologies, novel annotations, and the final lists of BTM genes are provided in **Supplementary Materials**  Click here for additional data file

Genes (9): APP, JMY, NKX2-1, HOXA7, HOXB9, TUBE1, HACE1, ARHGAP5, SCAI
Column: Table_1.xlsx-Goat_BTM_HNGC-M208
Caption: The homologies, novel annotations, and the final lists of BTM genes are provided in **Supplementary Materials**  Click here for additional data file

Genes (8): PSAP, CTSL, SORT1, GM2A, GNS, CD68, CTSB, UBA3
Column: Table_1.xlsx-Goat_BTM_HNGC-M209
Caption: The homologies, novel annotations, and the final lists of BTM genes are provided in **Supplementary Materials**  Click here for additional data file

Genes (8): CXCL13, SDK2, CD72, AFDN, CCR7, PTK2, SELL, VAV1
Column: Table_1.xlsx-Goat_BTM_HNGC-M21
Caption: The homologies, novel annotations, and the final lists of BTM genes are provided in **Supplementary Materials**  Click here for additional data file

Genes (26): CCN2, C1QA, TGFB1I1, EFEMP1, MFAP5, COL4A1, ADAMTS1, COL6A3, CTHRC1, OMD, PXDN, SERPINA1, SFRP2, EFEMP2, LAMB1, EMILIN1, MGP, TIMP3, PODN, TNC, MFAP4, ADAMTS12, MFAP2, TIMP1, SPARCL1, DCN
Column: Table_1.xlsx-Goat_BTM_HNGC-M210
Caption: The homologies, novel annotations, and the final lists of BTM genes are provided in **Supplementary Materials**  Click here for additional data file

Genes (9): CCNG1, RAP1B, MDFIC, PLEKHF2, ADD3, RNF11, BMI1, NEK7, SLC25A46
Column: Table_1.xlsx-Goat_BTM_HNGC-M211
Caption: The homologies, novel annotations, and the final lists of BTM genes are provided in **Supplementary Materials**  Click here for additional data file

Genes (12): MTHFD1, RUVBL2, ATIC, PAICS, PFAS, CHCHD3, FKBP3, GMPS, IMPDH2, CCT7, ADSL, CCT3
Column: Table_1.xlsx-Goat_BTM_HNGC-M212
Caption: The homologies, novel annotations, and the final lists of BTM genes are provided in **Supplementary Materials**  Click here for additional data file

Genes (16): BDP1, FMR1, STAG2, ZDHHC17, MED23, PTBP2, CLDN5, CCNT2, NEMF, BLTP1, VCPKMT, ARID4B, RELCH, PPP1R12A, HNRNPU, CLK1
Column: Table_1.xlsx-Goat_BTM_HNGC-M213
Caption: The homologies, novel annotations, and the final lists of BTM genes are provided in **Supplementary Materials**  Click here for additional data file

Genes (11): TGFBR1, SOS2, CDC50A, LPGAT1, STXBP3, CHUK, PIK3CG, RP2, SPAST, ATP11B, DCPH1
Column: Table_1.xlsx-Goat_BTM_HNGC-M214
Caption: The homologies, novel annotations, and the final lists of BTM genes are provided in **Supplementary Materials**  Click here for additional data file

Genes (15): RAC2, RHOH, ARHGAP45, ARAP1, ARHGAP4, ARHGAP15, RHOG, GMIP, ARHGAP9, ARHGAP30, ARHGDIB, TAGAP, VAV1, ARHGAP25, ARHGDIA
Column: Table_1.xlsx-Goat_BTM_HNGC-M215
Caption: The homologies, novel annotations, and the final lists of BTM genes are provided in **Supplementary Materials**  Click here for additional data file

Genes (6): ATP5PD, NDUFB10, NDUFS6, NDUFB7, NDUFA7, UQCR10
Column: Table_1.xlsx-Goat_BTM_HNGC-M216
Caption: The homologies, novel annotations, and the final lists of BTM genes are provided in **Supplementary Materials**  Click here for additional data file

Genes (10): MXRA5, ABI3BP, FLRT2, PROS1, TMEM47, FMO3, CDH5, LUM, PLSCR4, MEOX2
Column: Table_1.xlsx-Goat_BTM_HNGC-M217
Caption: The homologies, novel annotations, and the final lists of BTM genes are provided in **Supplementary Materials**  Click here for additional data file

Genes (16): ELP3, ACADM, GTF2H1, PET117, HPS5, TIMMDC1, CTR9, POT1, RPE, ALG6, SLC35A5, PREPL, SLC35B3, PMS1, ATG4C, CXCR1
Column: Table_1.xlsx-Goat_BTM_HNGC-M218
Caption: The homologies, novel annotations, and the final lists of BTM genes are provided in **Supplementary Materials**  Click here for additional data file

Genes (9): UQCR10, COX6A1, UQCRC2, COX5A, UQCRC1, UQCRQ, UQCRFS1, COX7C, ATP5MG
Column: Table_1.xlsx-Goat_BTM_HNGC-M219
Caption: The homologies, novel annotations, and the final lists of BTM genes are provided in **Supplementary Materials**  Click here for additional data file

Genes (25): RFC4, MCM6, SYTL2, RFC2, MSH2, RFC3, TOPBP1, RMI1, BUB1, ZWINT, MSH6, CENPK, SMC1A, TMPO, PRIM1, POLA1, EXO1, SMC2, RPA3, RACGAP1, NCAPG2, PCNA, RFC5, CHEK1, GMNN
Column: Table_1.xlsx-Goat_BTM_HNGC-M22_0
Caption: The homologies, novel annotations, and the final lists of BTM genes are provided in **Supplementary Materials**  Click here for additional data file

Genes (12): RPA1, RFC4, RFC2, RFC3, POLD1, PCNA, RFC5, RPA3, MLH1, EXO1, MSH2, MSH6
Column: Table_1.xlsx-Goat_BTM_HNGC-M22_1
Caption: The homologies, novel annotations, and the final lists of BTM genes are provided in **Supplementary Materials**  Click here for additional data file

Genes (9): AR, SPDEF, REEP1, SOX9, SFN, GRIN2B, ELAPOR1, TFAP2A, KCNC3
Column: Table_1.xlsx-Goat_BTM_HNGC-M220
Caption: The homologies, novel annotations, and the final lists of BTM genes are provided in **Supplementary Materials**  Click here for additional data file

Genes (6): POU4F2, ESCO2, MST1, LBX1, RNF17, ASIC5
Column: Table_1.xlsx-Goat_BTM_HNGC-M221
Caption: The homologies, novel annotations, and the final lists of BTM genes are provided in **Supplementary Materials**  Click here for additional data file

Genes (12): HMBS, SPTA1, RHCE, RFESD, KLF1, PPOX, TRIM10, BLVRB, ALAD, CPOX, UROD, YPEL4
Column: Table_1.xlsx-Goat_BTM_HNGC-M222
Caption: The homologies, novel annotations, and the final lists of BTM genes are provided in **Supplementary Materials**  Click here for additional data file

Genes (8): PLEKHF1, HOPX, TC2N, DPP4, CD40LG, LRRN3, SLC38A1, LBH
Column: Table_1.xlsx-Goat_BTM_HNGC-M223
Caption: The homologies, novel annotations, and the final lists of BTM genes are provided in **Supplementary Materials**  Click here for additional data file

Genes (10): CACNA1F, GRIK3, NTF3, DMD, SLC24A2, KCNA5, ATP7B, SLC1A6, JPH2, SLC4A3
Column: Table_1.xlsx-Goat_BTM_HNGC-M224
Caption: The homologies, novel annotations, and the final lists of BTM genes are provided in **Supplementary Materials**  Click here for additional data file

Genes (5): PKHD1, MIOX, HAVCR1, GALNT14, ALPK2
Column: Table_1.xlsx-Goat_BTM_HNGC-M225
Caption: The homologies, novel annotations, and the final lists of BTM genes are provided in **Supplementary Materials**  Click here for additional data file

Genes (11): PSMA4, PSMA5, PSMA3, PSMC6, PSMC2, POLR2K, PSMD14, NUP37, RAN, TAF9, PSMA6
Column: Table_1.xlsx-Goat_BTM_HNGC-M226
Caption: The homologies, novel annotations, and the final lists of BTM genes are provided in **Supplementary Materials**  Click here for additional data file

Genes (10): NAT8, NUP37, COPS5, EIF4H, NDUFA8, EIF3J, PSMD14, EIF2S2, METTL5, EIF2S1
Column: Table_1.xlsx-Goat_BTM_HNGC-M227
Caption: The homologies, novel annotations, and the final lists of BTM genes are provided in **Supplementary Materials**  Click here for additional data file

Genes (8): MAPK6, AEBP2, RAB18, PTBP2, MIER3, CAND1, BMI1, CDKN2AIP
Column: Table_1.xlsx-Goat_BTM_HNGC-M229
Caption: The homologies, novel annotations, and the final lists of BTM genes are provided in **Supplementary Materials**  Click here for additional data file

Genes (11): CSF2RA, FOS, CSF3R, RARA, PTGS2, FZD1, CSF1R, CXCL8, CEBPA, SPI1, RXRA
Column: Table_1.xlsx-Goat_BTM_HNGC-M23
Caption: The homologies, novel annotations, and the final lists of BTM genes are provided in **Supplementary Materials**  Click here for additional data file

Genes (11): SMC3, RANBP2, NAE1, JMY, TUBE1, TP53BP2, HACE1, TTC19, CD28, MIS12, AHCTF1
Column: Table_1.xlsx-Goat_BTM_HNGC-M230
Caption: The homologies, novel annotations, and the final lists of BTM genes are provided in **Supplementary Materials**  Click here for additional data file

Genes (11): NDUFS3, NDUFA8, NDUFB3, NDUFAB1, UQCRFS1, NDUFB1, COX5A, NDUFB4, ATP5F1C, NDUFB11, ATP5MG
Column: Table_1.xlsx-Goat_BTM_HNGC-M231
Caption: The homologies, novel annotations, and the final lists of BTM genes are provided in **Supplementary Materials**  Click here for additional data file

Genes (12): TTC1, RAD51C, RAD50, HSD17B4, PDE6D, GTF2H1, VPS41, MEN1, SMARCAL1, TBCK, HDDC3, ELP4
Column: Table_1.xlsx-Goat_BTM_HNGC-M232
Caption: The homologies, novel annotations, and the final lists of BTM genes are provided in **Supplementary Materials**  Click here for additional data file

Genes (11): ELAVL3, BOK, HOXD10, HOXB13, GFRA4, BMP4, TRAF3IP3, MAP3K10, PRDM8, JPH2, PLA2G2D
Column: Table_1.xlsx-Goat_BTM_HNGC-M233
Caption: The homologies, novel annotations, and the final lists of BTM genes are provided in **Supplementary Materials**  Click here for additional data file

Genes (13): NDUFB10, NDUFB11, MEA1, UQCRQ, ELOB, UQCR10, AURKAIP1, MIF, POLR2L, POLR2E, CD247, BOLA2, POLR2I
Column: Table_1.xlsx-Goat_BTM_HNGC-M234
Caption: The homologies, novel annotations, and the final lists of BTM genes are provided in **Supplementary Materials**  Click here for additional data file

Genes (16): HIBADH, NDUFA8, ALG8, CXCR2, HIBCH, TMEM218, ALDH18A1, EIF2B3, DNAAF10, POP5, ALDH6A1, SMARCAL1, DTD2, PUS7, DNAJA3, MCCC2
Column: Table_1.xlsx-Goat_BTM_HNGC-M235
Caption: The homologies, novel annotations, and the final lists of BTM genes are provided in **Supplementary Materials**  Click here for additional data file

Genes (11): ZKSCAN4, POLR1B, CRNKL1, PAQR8, GTF2E1, ZNF189, DCAF1, BET1, UBA3, MTNAP1, UTP14C
Column: Table_1.xlsx-Goat_BTM_HNGC-M236
Caption: The homologies, novel annotations, and the final lists of BTM genes are provided in **Supplementary Materials**  Click here for additional data file

Genes (15): ARFIP1, GOPC, ZDHHC17, SLC35A3, RAB21, SLC35B3, PNPLA8, GOLPH3L, RAB33B, GALNT7, SGMS1, GOLT1B, SLC35A5, PAQR3, C1GALT1C1
Column: Table_1.xlsx-Goat_BTM_HNGC-M237
Caption: The homologies, novel annotations, and the final lists of BTM genes are provided in **Supplementary Materials**  Click here for additional data file

Genes (13): ATP5PO, NDUFA3, NDUFB6, ATP5F1D, ATP5ME, NDUFB2, NDUFC2, NDUFA6, NDUFS4, UQCRQ, NDUFS7, NDUFA2, NDUFS8
Column: Table_1.xlsx-Goat_BTM_HNGC-M238
Caption: The homologies, novel annotations, and the final lists of BTM genes are provided in **Supplementary Materials**  Click here for additional data file

Genes (8): CAPS2, GRIA4, MYOZ2, SLITRK6, EPHB1, TRPC3, DMD, CCDC181
Column: Table_1.xlsx-Goat_BTM_HNGC-M239
Caption: The homologies, novel annotations, and the final lists of BTM genes are provided in **Supplementary Materials**  Click here for additional data file

Genes (13): PDGFRA, SERPING1, IL15, TF, MAP3K8, SBNO2, FN1, TNFAIP3, NFKB2, BCL3, CD83, TNF, IL23A
Column: Table_1.xlsx-Goat_BTM_HNGC-M24
Caption: The homologies, novel annotations, and the final lists of BTM genes are provided in **Supplementary Materials**  Click here for additional data file

Genes (5): MAP7D2, ANOS1, RGMA, UTY, MYOCD
Column: Table_1.xlsx-Goat_BTM_HNGC-M240
Caption: The homologies, novel annotations, and the final lists of BTM genes are provided in **Supplementary Materials**  Click here for additional data file

Genes (9): SNX13, ACAP2, STRN3, SNX14, FBXW7, RASA2, REL, MAP3K2, MED1
Column: Table_1.xlsx-Goat_BTM_HNGC-M242
Caption: The homologies, novel annotations, and the final lists of BTM genes are provided in **Supplementary Materials**  Click here for additional data file

Genes (12): TBCB, NDUFB7, PRELID1, BCAP31, PSMB3, NDUFB9, TMEM160, DDT, SRM, APRT, TUFM, SCAND1
Column: Table_1.xlsx-Goat_BTM_HNGC-M243
Caption: The homologies, novel annotations, and the final lists of BTM genes are provided in **Supplementary Materials**  Click here for additional data file

Genes (9): NMRK2, CAMK2N1, TRIM17, AVPR2, ADCY8, TTLL9, TLE6, GNG8, ADCY1
Column: Table_1.xlsx-Goat_BTM_HNGC-M244
Caption: The homologies, novel annotations, and the final lists of BTM genes are provided in **Supplementary Materials**  Click here for additional data file

Paper: PMC8521192 (part 2 of 4)
